Source: Rummagene, which extracts columns of genes from supplementary tables. Genes are given as human symbols even where the study used another organism, and not in the table's order.

Genes (51): BARX1, BCL6, CPEB1, DBX2, EBF4, FOXC1, FOXL2, FOXS1, HEY2, HEYL, HLX, HOXC4, HOXC6, HOXD10, HOXD11, HOXD9, KCNIP3, KLF17, KLF2, KLF8, LHX6, LYL1, MEIS2, MEIS3, NFATC1, NFATC4, OSR1, PHF21A, POU2F2, POU6F1, SIX4, SNAI1, SOX15, SOX17, SOX18, TBX1, TBX5, TCF23, TCF7L1, TP63, ZBTB16, ZBTB46, ZNF154, ZNF362, ZNF385A, ZNF467, ZNF470, ZNF512B, ZNF532, ZNF618, ZNF676
Column: DataSheet_2.xlsx-Table_S3-Unnamed_1
Caption: The clinical characteristics of the patients included in the current study are summarized in **Supplementary Table S1**  Click here for additional data file

Paper: PMC9280271
